Gene lists read by software from the paper's tables and supplementary files (Rummagene). Names were converted to human gene symbols, whatever the organism studied; row order is not kept.

Genes (9): BDNF, DCX, GAPDH, IL10RA, JAK1, STAT1, STAT3, STAT5A, STAT5B
Column: biomedicines-11-01341.nxml--Gene
Caption: GAPDH used as a reference gene. The sequence of primers used is shown in **Table 1**  Primers used in the studyKi-67DCXNestinIL-10 [23]IL-10RAJAK1STAT1STAT3STAT5ASTAT5BIL-1βTNF-αIFN-γBDNFSyn1GAPDH

Paper: PMC10215805
